Source: Rummagene, which extracts columns of genes from supplementary tables. Genes are given as human symbols even where the study used another organism, and not in the table's order.

Genes (28): ALG10, ALG10B, ALG6, ALG8, B3GNT2, B4GALT5, B4GALT6, C1GALT1C1, CHST14, CHSY1, CHSY3, CSGALNACT2, DOLK, DOLPP1, EXTL2, FAM20B, FUT3, GALNT1, GALNT10, GALNT12, GALNT3, GALNT7, GCNT2, GLCE, HS2ST1, MGAT5, MOGS, XYLT2
Column: mmc8.xlsx-Supplementary_Table_4-Unnamed_1

Genes (16): B2M, C1GALT1, C1GALT1C1, FUT8, GCNT1, GCNT3, GCNT4, HPRT1, ST3GAL1, ST3GAL2, ST3GAL3, ST3GAL4, ST6GALNAC1, ST6GALNAC2, ST6GALNAC3, ST6GALNAC4
Column: mmc16.xlsx-Supplementary_Table_12-Supplementary_Table_15_TaqMan_Gene_Expression_Assays_FAM_used_for_qPCR

Paper: PMC11791300
